Source: Rummagene, which extracts columns of genes from supplementary tables. Genes are given as human symbols even where the study used another organism, and not in the table's order.

Genes (9): ATP5PF F10 F11 F2 F3 F5 F7 F8 F9
Column: v1.xml-Table_1-No

Paper: PMC13807940
